Paper: PMC12527947 (part 2 of 2)
Source: Rummagene, which extracts columns of genes from supplementary tables. Genes are given as human symbols even where the study used another organism, and not in the table's order.

Column: 41556_2025_1737_MOESM2_ESM.xlsx-Supplementary_Table_7-Supplementary_Table_7_Candidate_target_genes_associated_with_enhancers_carrying_risk-associated_SNP
Genes (15): MTMR2, PIWIL4, CWC15, SESN3, KDM4D, FUT4, SRSF8, CEP57, MAML2, AMOTL1, KDM4E, FAM76B, ENDOD1, JRKL, CCDC82

Column: 41556_2025_1737_MOESM2_ESM.xlsx-Supplementary_Table_7-Unnamed_1
Genes (14): NNMT, ZBTB16, HTR3B, REXO2, NCAM1, HTR3A, USP28, ANKK1, CADM1, TMPRSS5, TTC12, DRD2, RBM7, ZW10

Column: 41556_2025_1737_MOESM2_ESM.xlsx-Supplementary_Table_7-Unnamed_3
Genes (34): KCNQ2, EEF1A2, ABHD16B, FNDC11, DNAJC5, PRPF6, OPRL1, PCMTD2, SLC2A4RG, NPBWR2, ZGPAT, LKAAEAR1, ZNF512B, SOX18, PTK6, RGS19, SDC4, SCAND1, TPD52L2, UCKL1, TCEA2, GMEB2, SRMS, NPEPL1, TNFRSF6B, LIME1, ARFRP1, PROCR, SAMD10, ZBTB46, C20orf204, HELZ2, PPDPF, STMN3

Column: 41556_2025_1737_MOESM2_ESM.xlsx-Supplementary_Table_7-Unnamed_4
Genes (13): EGFR, LANCL2, CCT6A, SUMF2, PHKG1, NUPR2, NIPSNAP2, SEC61G, VSTM2A, VOPP1, CHCHD2, PSPH, ZNF713

Column: 41556_2025_1737_MOESM2_ESM.xlsx-Supplementary_Table_7-Unnamed_5
Genes (5): CASP7, ACSL5, ZDHHC6, NHLRC2, TCF7L2

Column: 41556_2025_1737_MOESM2_ESM.xlsx-Supplementary_Table_7-Unnamed_6
Genes (12): SUMF2, VOPP1, ZNF713, LANCL2, NUPR2, EGFR, CHCHD2, PHKG1, VSTM2A, SEC61G, CCT6A, NIPSNAP2

Column: 41556_2025_1737_MOESM2_ESM.xlsx-Supplementary_Table_7-Unnamed_7
Genes (5): CYRIB, ADCY8, ASAP1, MYC, GSDMC

Column: 41556_2025_1737_MOESM2_ESM.xlsx-Supplementary_Table_7-Unnamed_8
Genes (8): GSTO2, CFAP58, COL17A1, ITPRIP, SLK, GSTO1, SH3PXD2A, SFR1

Column: 41556_2025_1737_MOESM2_ESM.xlsx-Supplementary_Table_7-Unnamed_11
Genes (7): KRR1, CSRP2, ZDHHC17, GLIPR1, NAP1L1, OSBPL8, E2F7

Column: 41556_2025_1737_MOESM3_ESM.xlsx-Extended_Data_Fig_1f-Unnamed_0
Genes (8): SDC1, MATN3, PUM2, LAPTM4A, WDR35, TTC32, HS1BP3, RHOB
